Paper: PMC6717393
Source: Rummagene, which extracts columns of genes from supplementary tables. Genes are given as human symbols even where the study used another organism, and not in the table's order.

Column: 12864_2019_6046_MOESM10_ESM.xlsx-Sheet1-Human_MIG_ortholog; 12864_2019_6046_MOESM11_ESM.xlsx-Human-Gene
Caption: 586 genes contained a minor intron in both mouse and human genome (Additional file **10**)  Table S2. MIG orthologs. Contains information on MIG orthologs between mouse and human. (XLSX 81 kb)
Genes (648): TMEM150A, HIP1R, TSPYL2, DIAPH2, CNEP1R1, SLC25A30, MYO7B, RALGAPA2, SSU72, GBP4, RANBP17, LRGUK, FCHO1, TMEM41B, ORC3, GCA, LSG1, TSPY9, PLCB3, ZDHHC17, ZDHHC5, DCTN3, TCEA3, SCN7A, MATN1, RINT1, DRAM1, AIRIM, CDC45, CHD1L, SPTSSA, CRNKL1, HNRNPM, PARN, NAPG, GBP7, TXNRD2, CNST, CRTC3, ALG8, IFT74, GPHRB, HTT, RNF175, ADAT2, CDK5, MAU2, MLST8, BRMS1L, SSR3, TEPSIN, HDHD5, CDIN1, CUL1, ZDHHC11, LMBR1, HFM1, LLGL1, INTS7, TBCE, DCAF1, AGBL4, MSH3, PDPK1, E2F6, CPLANE2, CACNA1I, SLC8B1, CIP2A, KCMF1, TMEM33, CACNA2D3, ACTL6A, SPCS2, VPS52, PLCD4, XPO7, TOP6BL, FAM194C, NUP160, MAPK10, SCN8A, GATD3, SLC66A3, C14orf39, CLCN6, SLC9A6, TMEM258, GTF2H3, BABAM1, CFAP74, PPME1, CATSPER2, SLC12A4, C18orf63, UPF1, TRAIP, PPP5C, MAPK1, USP21, MTHFR, HARS1, MYO1E, MTG1, HMBS, PCNX1, SMC3, PAXIP1, HECTD2, PROX1, CSNK1G1, CAPN9, E2F2, TM9SF1, DCTN6, MAJIN, IP6K3, SMAP2, CEP170, SLC9A9, STX8, NOL11, MROH1, ZDHHC11B, CUEDC1, FAM227B, RAB6B, PPP3CC, SPO11, PSME3IP1, OBSCN, CAPNS1, AP4E1, MATN4, INTS10, IFT88, FIG4, PCNX2, TRAPPC10, BCAR1, WLS, PIGN, CAPN11, IK, SLC35B4, KRTCAP2, SBNO1, PALLD, TTC23, EXOSC2, SCN1A, EIF3K, SLC44A2, CLCN7, MYEF2, SCN10A, PCYT2, ZDHHC1, GOSR1, RNF123, CACNA1G, TSPY2, BRAF, SELENOM, SETD1A, NAA15, PSMC4, PCTP, RABGGTA, NLK, ZFC3H1, PDCD11, HNRNPLL, TUSC3, CACNA1C, DCP2, ZC3H6, EXOSC5, MYH9, SLC44A5, ALG6, WDR11, CHD5, MYO1F, GPHRA, RFC5, KIFAP3, ZC3HC1, RHBDD2, CYBA, MYO18B, TMEM80, VPS35L, EED, SLC12A9, CCDC28A, DOCK1, SLC9A7, KIAA1328, SRPK1, CNIH4, PPP2R2C, CAPN3, AP4M1, TSPAN13, OCRL, TRAPPC9, ORC2, USP2, CCDC134, ACTMAP, TAF2, SCN11A, VAC14, IP6K2, PLCH2, SMAP1, CAD, CAPN1, SPCS3, CCDC43, IP6K1, PIM2, FKBP3, XPO5, ZNF207, ESRP1, SLC30A5, INPP5B, RPF1, INO80D, NOL8, CAPN2, SCN2A, NAA20, TSPY10, DDB1, BIVM-ERCC5, SSR2, MLXIP, TAF7L, VPS16, SACM1L, KIF6, TMEM161A, MCTS1, RAPGEF1, MYO10, BAZ1B, SLC12A7, TAPT1, CDCA2, POLR3H, OXCT1, LLGL2, LSM8, BRF1, MORC3, CAPN8, NEDD1, VPS35, UBE2H, MATN2, RNF121, LAGE3, RMP64, SLF2, TMEM181, SPAG17, DERL2, PLCB2, NAT10, CRTC2, LOC102724023, DOCK3, CACNA1F, RAPGEF4, MTBP, DDX54, TMEM150C, CTAG2, ZDHHC8, SRSF12, RNPC3, PLCZ1, CIAO2B, GPN1, SRSF10, CACNA1A, AP1M1, ERCC5, CEP41, SNRPE, CRTC1, PPP2R2A, ATG9A, SLC66A1, ZC3H4, DOCK4, CDC50A, DYNC1LI1, E2F4, AHCTF1, XPO4, SLC44A4, NAIP, MARCHF6, XRCC5, HSBP1L1, CAMKMT, IPO11, MAPK12, UBL5, TM2D1, POLR1E, NAA16, STX10, MYH14, INTS8, IFT80, ZDHHC14, AP2A1, ATXN10, CIBAR1, GOLGA7, FCHO2, NR2C2AP, ARAF, VASH1, PHB2, CCNT1, UBXN4, RFX5, TSPY4, ATG3, CUL4B, FAM227A, BRCC3, TSPY3, AOX1, HARS2, CEP170B, PLCH1, MLXIPL, RAB6A, CATSPERT, ASCC2, RPL4, SMYD3, ADAMTSL5, MYH10, NAA60, CATSPER1, SLC25A14, GPN3, TAF1C, TMEM161B, DCAF4, RPP30, SBNO2, MED23, NUP205, ZDHHC18, USP10, CUL2, GAR1, WDFY1, SLC12A6, ALG3, GBE1, GPN2, UBA3, TCP1, CACNA1B, VPS41, HNRNPL, ZC3H8, FHIT, ARMH1, POLE2, INTS4, CHD4, PPP6C, PFDN5, TCTN1, MCF2, TNPO1, GPAA1, WDR27, PLCD1, DOCK2, EML1, GOLGA7B, POLA2, TSPY1, E2F3, CHD3, TMEM150B, EML3, STK11, TMEM231, TCEA1, C2CD3, XDH, ARRB1, RELCH, VBP1, PLCB4, CACNA1H, CFAP69, PLCB1, SPAG16, SRI, TBCK, CRYZL1, CTNNBL1, UBR3, GBP3, RHBDD3, USP14, ACTR5, ZDHHC9, GBP2, SCN4A, GBP6, MED14, STXBP5, SRPK2, SFI1, E2F1, EFL1, PSMA1, SH3TC2, CCNK, DNAAF9, CFAP44, MYO7A, CRAMP1, RNF220, BRMS1, ABHD18, PROX2, COA3, CAPN14, POLR3C, MORC4, DMC1, TRIT1, NUP155, WDR1, RASGRP2, SRP68, ELP3, TMEM87B, LSM5, TMEM44, RABL2B, CFAP46, MCMBP, WDR91, PPP2R2D, ACTL6B, MATN3, RECQL5, CCNT2, SGIP1, NCBP1, DERL1, HAL, EXO1, HPS1, LMBR1L, MYH11, DONSON, GBP1, IFT122, USO1, MYSM1, PARP1, CEP126, DOCK5, EML4, OCA2, PEX16, GMFB, SRP72, MAPK13, VASH2, DRG2, TEDC2, SLC6A12, SMS, KANSL2, MEI1, CACNA1S, TSPY8, NUP107, DNA2, ARPC5L, ERICH6B, EDC4, ZDHHC13, DERL3, RASGRP1, IPO9, CUL4A, SCN5A, POLR2E, MAEA, MAPK14, DIAPH3, SLC35E3, NOP2, WDR41, MAPK8, VEZT, TRAPPC2L, RAPGEF5, ZDHHC16, SMYD2, EIF4G3, ZCCHC8, SCN9A, TRAPPC2, RASGRP4, KATNIP, ZPR1, INSIG1, GBP5, UFD1, CAPN13, IPO4, SMPD4, BLTP2, C5orf34, SPG11, ATG9B, ICE1, IPO5, TNPO2, POLR2K, AP2A2, DDX18, THOC2, SCN3A, MIOS, EXOSC9, ARL2, GARNL3, RASGRP3, DRC3, TSPAN31, INSIG2, DYNC1LI2, KPTN, HSBP1, MAGT1, ARL16, DIAPH1, HIP1, ODR4, ARMC9, RMC1, TMEM87A, PCNX3, PRIM1, DAP3, PDE6D, VPS11, RAPGEF3, CEP164, TCTN3, TMEM107, DBF4B, NUP210L, ALG12, STX6, RCL1, CCT6A, E2F5, LSM12, PLCD3, RABL2A, MBTPS2, EXOSC1, SPC24, TGS1, ACTR10, PTEN, PUS10, ERICH6, ELOF1, CIBAR2, ADGRE1, SLC12A5, GFUS, LRMDA, RAF1, CACNA2D2, STXBP5L, LAMB4, CACNA1D, FRA10AC1, MAPK11, TRAPPC8, WDFY2, CTAG1A, CTAG1B, GAK, CACNA2D4, CGRRF1, COG6, SUDS3, RAB41, C14orf93, TBC1D32, PGM2L1, TTC23L, ZDHHC19, ATP6V1A, DRAM2, SPEG, YBX2, CACNA1E, NCBP2, PPIL4, CACNA2D1, SRPK3, RAPGEFL1, TCEA2, BTAF1, MAPK3, VPS25, PIGB, SETD1B, ARPC5, PPP2R2B, MAPK9, AP1M2, RALGAPA1, SLC9A8, EML2, C17orf75, MYCBP, NUP210, PHYH, DRAP1, EIF3I
